Paper: PMC10009953
Source: Rummagene, which extracts columns of genes from supplementary tables. Genes are given as human symbols even where the study used another organism, and not in the table's order.

Column: 40478_2023_Article_1526.nxml--Protein
Caption: and secrete an array of pro-inflammatory mediators, among which are tumor necrosis factor-α (TNF-α), interleukin-**1**  Markers used to identify astrocyte phenotypesNon-specific astrocyte markersGFAPS100βALDH1L1Neuroprotective reactive astrocyte markersS100A10PSD95TGF-βCOX2GDNFBDNFPro-inflammatory reactive astrocyte markersC3C1r, C1s, C4Serpina3nSerping1ROSSTAT3TNF-αp50, p65SRGNLipocalin 2GBP2ACSL5CLIC1CXCL10CINC-1, CINC-2
Genes (15): GFAP, ALDH1L1, DLG4, SRGN, C3, BDNF, S100A10, GDNF, MT-CO2, GBP2, CXCL10, ROS1, STAT3, ACSL5, CLIC1
